Paper: PMC4258047
Source: Rummagene, which extracts columns of genes from supplementary tables. Genes are given as human symbols even where the study used another organism, and not in the table's order.

Column: 13578_2014_Article_193.pdf-2-GRIA2; 13578_2014_Article_193.pdf-6-GRIA2
Genes (8): GRIA4, GRIA2, GRM2, GRM3, GRM5, GRM6, GRM4, GRM1
